Source: Rummagene, which extracts columns of genes from supplementary tables. Genes are given as human symbols even where the study used another organism, and not in the table's order.

Genes (14): CSDE1 PRKRA CLIP1 MATR3 NDFIP1 MTMR2 DLG3 ZFR RBBP7 MIER3 SF1 SMAD4 NSD2 WDR43
Column: ijms-26-00363.nxml-Table_1-Gene

Paper: PMC11719938
